Source: Rummagene, which extracts columns of genes from supplementary tables. Genes are given as human symbols even where the study used another organism, and not in the table's order.

Genes (24): ARV1, ATP6V0A1, CACNA1A, CERS1, CYP27A1, DHDDS, FARS2, GALC, GBA1, GPR37L1, IRF2BPL, KCNA2, KCNC1, KCTD7, LMNB2, MT-ND6, NEXMIF, NUS1, PRICKLE1, SACS, SCARB2, SEMA6B, SERPINI1, SZT2
Column: genes-15-00171.nxml-Table_2-Gene

Paper: PMC10888128
